Paper: PMC12822165
Source: Rummagene, which extracts columns of genes from supplementary tables. Genes are given as human symbols even where the study used another organism, and not in the table's order.

Column: 12885_2025_15438_MOESM1_ESM.xlsx-Table_S1-Table_S1_SNPs_used_to_detect_the_correlation_between_plasma_proteins_and_acute_myelogenous_leukemia; 12885_2025_15438_MOESM1_ESM.xlsx-Table_S2-Table_S2_Pleiotropy_tests_of_instrument_effects_between_plasma_proteins_and_acute_myelogenous_leukemia; 12885_2025_15438_MOESM1_ESM.xlsx-Table_S3-Table_S3_The_results_of_the_relationship_between_plasma_proteins_and_acute_myelogenous_leukemia_by_using_Mendelian_randomization_analysis; 12885_2025_15438_MOESM1_ESM.xlsx-Table_S4-Table_S4_Heterogeneity_tests_of_instrument_effects_between_plasma_proteins_and_acute_myelogenous_leukemia
Genes (88): A1CF, A4GNT, ADGRF5, AGER, AGR3, APOBEC3G, ASAH1, ASL, BAG2, BMP6, C1QC, C7, CD226, CFD, CFI, CLSTN3, COL6A3, COLGALT1, CR1, CYP3A4, DCLK1, DGKB, DKK4, DNAJC17, DNM2, EFEMP1, ELK3, EPB41, EPB41L1, EVA1C, FLRT2, GFRA3, GRAP2, H2AC25, H2BC21, H2BC26, IGLL1, IL17RB, IL38, IL3RA, IMPDH1, KLRB1, LAMTOR3, LIN7A, LIPN, LONP1, LRRTM3, LSAMP, LTB4R, LYG1, METTL1, MICOS10, MMP10, MTFR1, NAGK, NPTX2, NRBP1, NXPH1, PACSIN1, PAPOLG, PARP16, PCDHGA10, PCOLCE2, PEBP1, POFUT3, PPIC, PPP1R3B, RFESD, RGS1, S100A16, SIGLEC6, SIRT5, SLAMF7, SLIT2, SMTN, SOD2, SPATA9, STOML2, TAC1, TCL1A, TFPI, TLN2, TNFRSF10B, TST, TXNL4B, VOPP1, VTN, WFDC3
